Paper: PMC3932480
Source: Rummagene, which extracts columns of genes from supplementary tables. Genes are given as human symbols even where the study used another organism, and not in the table's order.

Column: srep04154-s1.doc-0-Putative_Targets
Caption: Supplementary InformationSupplementary files
Genes (46): ABAT ACHE ADRB1 ADRB2 ALB AR ATP1A1 CHRM1 CHRM2 CHRM3 CHRM5 CHRNA2 CLCN2 COMT CPT1A CPT1B DGAT1 ESR1 FGFR2 FNTA HBA1 HBB HMGCR MGAM MLNR MPI MTOR NOS2 NR3C1 NR3C2 OPRD1 OPRM1 PARP1 PLA2G1B PROC RARA SCN5A SERPINA6 SLC12A1 STAT3 TOP2A TOP2B TRPA1 TRPM8 VDR WEE1

Column: srep04154-s1.doc-1-HCC_candidate_targets
Caption: Supplementary InformationSupplementary files
Genes (327): ACADVL ACAT1 ACTB ADCY1 ADCY5 ADH1A ADH1C ADH6 ADORA3 ADRB2 AGT AGTR1 AKAP1 AKT1 AKT2 AKT3 ALDH3A2 ALDH7A1 ALPP ARF6 ARFGEF1 ARHGAP4 ARHGEF1 ARHGEF7 ARSA ATP5F1A ATP5F1D ATP5MF ATP5PB ATP7A AURKB B4GALT1 BDKRB2 BIRC5 BUB1 BUB1B BUB3 C5AR1 C6 CASK CASP3 CCL20 CCL21 CCL5 CCNH CCR1 CCR2 CCR5 CCR6 CDC20 CDC25A CDC42 CDC7 CDK1 CDK10 CDK2 CDK7 CDK9 CDKL1 CENPA CENPF CHEK1 CHML CHN1 CHUK CLK2 COPA COX5A CPSF2 CROT CSNK1G3 CXCL1 CXCL12 CXCL8 CXCR4 CYCS CYP39A1 CYP7B1 DBT DGKE DHX35 DHX9 DLG4 DYNC1H1 DYNLL1 ECHS1 ECT2 EEF1A1 EEF1D EEF1G EEF2 EFTUD2 EGFR EHHADH EHMT1 EIF1AY EIF2B1 EIF2S1 EIF3E EIF3H EIF3I EIF4A1 EIF4A2 EIF4B EIF4E EIF4G1 EIF4G2 EIF5 EIF5B ELOB ENPP1 ERBB2 ERCC2 FRMD4B FUS FYN GAA GAK GCK GDI2 GNA12 GNAI1 GNAI2 GNAI3 GNAZ GNB1 GNG2 GRB2 GTF2B GTF2H4 GTF2I HADH HADHA HADHB HLA-B HNRNPA1 HNRNPA2B1 HNRNPC HNRNPD HNRNPF HNRNPH1 HNRNPK HNRNPL HNRNPM HNRNPR HNRNPU HRAS HSD17B10 HSP90AB1 HSPA5 HSPA8 HTR2B HTT IKBKB IKBKE IMPA1 INS IRAK1 ITGB3BP JPH4 KNG1 LSM2 MAD2L1 MAP2K1 MAP3K1 MAPK1 MAPK3 MAPRE1 MBL2 MCC MNAT1 MRPS28 MYC NCBP1 NEK2 NFKB1 NFKBIA NFYA NME2 NSDHL NT5C2 NUCLEOLIN NUDC NUP43 P2RY12 PABPC1 PAFAH1B1 PAK1 PAK2 PAPOLA PCBP1 PES1 PIK3C2G PIK3CA PIK3CB PIK3CG PIK3R1 PIK3R2 PINX1 PKD2 PKM PLCB1 PLCB2 PLCD1 PLCG1 PLCG2 PLK1 POLR2C POLR2J POLR2K POMC PPP1CC PPP2R1A PRKAA1 PRKCA PRKCD PRKD2 PRKDC PRPF4 PTBP1 PXN RAC1 RAF1 RBMX RCC2 RELA RHOA RHOC RHOD RPL10A RPL12 RPL19 RPL22 RPL23 RPL23A RPL26 RPL27 RPL29 RPL3 RPL30 RPL35 RPL35A RPL36 RPL37 RPL37A RPL38 RPL4 RPL5 RPL6 RPL7 RPL8 RPLP0 RPLP1 RPLP2 RPN1 RPN2 RPS10 RPS11 RPS13 RPS16 RPS17 RPS18 RPS19 RPS2 RPS20 RPS24 RPS26 RPS27 RPS27A RPS3 RPS4Y1 RPS5 RPS6 RPS7 RPS8 RPS9 RPSA SEC13 SF3A1 SF3A2 SF3B1 SF3B4 SLBP SLC25A14 SLC25A5 SMC3 SNRPA SNRPA1 SNRPB SNRPB2 SNRPD2 SNRPF SNU13 SOS1 SRC SRSF1 SRSF5 SSR2 SSR4 SSTR1 SSTR2 SSTR3 SSTR5 STAT3 STK39 TBP TERT TLR9 TM9SF1 TMEM50B TP53 TTK TUBA1A TUBA4A TUBB4B TUBG1 U2AF2 UBA52 UBB UGT2B17 UPF3B XPO1 YBX1 YWHAB YWHAE YWHAG YWHAZ

Column: srep04154-s1.doc-2-Major_Putative_Target
Caption: Supplementary InformationSupplementary files
Genes (31): ADRB1 ADRB2 ALB AR ATP1A1 CHRM1 CHRM2 CHRM3 CHRM5 CHRNA2 COMT CPT1A DGAT1 ESR1 FGFR2 GABRA1 NR3C1 NR3C2 OPRD1 OPRM1 PARP1 PLA2G1B PROC RARA SCN5A STAT3 TOP2A TOP2B TUBB4B VDR WEE1

Column: srep04154.nxml--Putative_Targets
Caption: of these similar drugs as putative targets for GSBXT were identified. As shown in **Table 1**  List of the putative targets for various chemical components containing in five ingredients of GSBXTACHECHRNA2CHRM1CHRM2CHRM3CHRM5ADRB1ADRB2ALBNAGLUARATP1A1SERPINA6BCHECLCN2COMTCPT1ACPT1BDGAT1ESR1FCGR2AFGFR2FNTAABATGABRA1NR3C1HBA1HBBHMGCRHsp90αNR3C2MGAMMPIMLNRMTORNOS2OPRD1OPRM1PLA2G1BPARP1PROCRARASLC12A1SCN5ASTAT3TUBB2CTBB5TOP2ATOP2BTRPA1TRPM8VDRWEE1
Genes (51): ABAT ACHE ADRB1 ADRB2 ALB AR ATP1A1 BCHE CHRM1 CHRM2 CHRM3 CHRM5 CHRNA2 CLCN2 COMT CPT1A CPT1B DGAT1 ESR1 FCGR2A FGFR2 FNTA GABRA1 HBA1 HBB HMGCR MGAM MLNR MPI MTOR NAGLU NOS2 NR3C1 NR3C2 OPRD1 OPRM1 PARP1 PLA2G1B PROC RARA SCN5A SERPINA6 SLC12A1 STAT3 TOP2A TOP2B TRPA1 TRPM8 TUBB4B VDR WEE1
